Paper: PMC3203061
Gene lists read by software from the paper's tables and supplementary files (Rummagene). Names were converted to human gene symbols, whatever the organism studied; row order is not kept.

Column: 1479-5876-9-169.nxml--Gene
Caption: Real-time RT-PCR was performed as previously described [2**1**]  Primer sequences for qPCRCYP11B211β-HSD2ANGACEMRAT2RGAPDH
Genes (5): ACE ANG CYP11B2 GAPDH NR3C2
